Source: Rummagene, which extracts columns of genes from supplementary tables. Genes are given as human symbols even where the study used another organism, and not in the table's order.

Genes (11): HDAC1 HDAC10 HDAC11 HDAC2 HDAC3 HDAC4 HDAC5 HDAC6 HDAC7 HDAC8 HDAC9
Column: CAM4-10-6503-s012.docx-0-Gene
Caption: all HDACs and drug activity was analyzed using data from the CellMiner database (Table **S1**)  Table S1  Click here for additional data file

Paper: PMC8446567
